Gene lists read by software from the paper's tables and supplementary files (Rummagene). Names were converted to human gene symbols, whatever the organism studied; row order is not kept.

Genes (9): BRAF KRAS LZTR1 NRAS PSMD1 PTPN11 RAF1 RPS5 SOS1
Column: Data_Sheet_1.docx-0-Site_name
Caption: (MAP; 75–109 mm) (see Footnote 1) of sampling sites showed characteristics of dryland ecosystems (**Supplementary Table S1**)  Click here for additional data file

Paper: PMC9388049
